Paper: PMC11228450
Gene lists read by software from the paper's tables and supplementary files (Rummagene). Names were converted to human gene symbols, whatever the organism studied; row order is not kept.

Column: mmc3.xlsx-Supplemental_Table_2-Supplemental_Table_2_Transcriptomic_changes_in_NK_cells_from_venetoclax_vs_control_in_Bulk_RNA-seq_related_to_Figures_3_and_S3
Genes (169): LIPG, TDRD6, LAMA3, ZNF221, NPAS2, CDR2L, NUAK2, CYGB, EPHB1, IL1A, NRN1, IL12B, MACC1, PIANP, CDH22, SERF1A, C1orf115, SEMA3A, GLP1R, PHKA1, PDE6C, RASD1, IGFBP2, FOXE3, CYP3A7, RAB26, ALPK3, GK3, VSNL1, VCAN, MEIG1, SLC35F4, RTN1, ZNF732, S100P, CORT, CD1A, ALDH1L2, MSR1, AKR7L, C16orf86, ABCG4, FAM194C, DKK3, CYP1A1, FHOD3, ELFN2, SPOCD1, ENTPD1, LYNX1-SLURP2, RIMBP3B, CLEC18A, ZNF559-ZNF177, NYNRIN, FAM9B, CKMT2, CFAP53, MS4A1, RNF208, CCR5, TRIM67, INSL6, ADAMTS13, ITGB8, BMX, WFIKKN1, VWA5B2, NIPAL1, CCDC89, TRPC1, ABCG8, AHSP, NES, ASIC3, CCL18, PRSS1, GALNT15, NCR2, ASPA, P2RY14, TMC2, FOXD1, RASL11A, SGK2, TSPOAP1, ICAM5, PCSK1, CXCR6, THSD8, CAPN12, HTRA4, STEAP1, CFAP58, NHERF4, SALL3, RTN4RL2, CCR3, SOX30, AOC3, DLX4, NT5E, C4BPB, PPFIA4, TRIM9, TAS2R3, RAP1GAP, LARGE1, NOTCH3, TAS2R31, TENM1, PRR15L, SLC25A27, RHOV, BFSP1, FREY1, C6orf52, DACT1, H2BC8, CIDEC, SCN11A, GPC4, PEDS1-UBE2V1, VEGFD, EMILIN1, CR2, BTLA, SPAG17, LONRF2, IGSF22, RHEX, FNDC7, ACSM1, CCR4, ENPP3, COBL, GYG2, GNG13, SLC4A10, PCDHB5, PON1, DNAAF1, SIGLEC15, CR1, PKDCC, BCAN, LRRTM2, NXF3, ALDH3A1, NECTIN4, GNG12, POU1F1, PLEKHB1, LRRN3, TJP1, CAMK2B, CASP5, ATP1B2, KRT7, KIF6, ENTHD1, CRYM, AMH, CIROP, CTF1, OOSP3, NTN5, SPMIP8, THEMIS, DGCR6

Column: mmc3.xlsx-Supplemental_Table_2-Unnamed_1
Genes (170): NUAK2, PKDCC, MACC1, SLC25A27, LARGE1, RAB26, HTRA4, TRPC1, CRYM, FREY1, CYGB, CCR3, CASP5, C16orf86, S100P, NT5E, ZNF559-ZNF177, ALDH3A1, ALPK3, ABCG8, GALNT15, CCR4, IGSF22, PLEKHB1, WFIKKN1, SCN11A, CLEC18A, ALDH1L2, BFSP1, TJP1, SALL3, ELFN2, ATP1B2, PHKA1, ACSM1, FAM194C, ITGB8, RIMBP3B, RTN4RL2, SPAG17, NECTIN4, TAS2R31, AOC3, PON1, KIF6, BCAN, CIROP, ASPA, NYNRIN, POU1F1, OOSP3, PDE6C, LRRTM2, NPAS2, CFAP53, TRIM9, FNDC7, BTLA, NIPAL1, BMX, RTN1, DKK3, CAMK2B, SLC4A10, SLC35F4, AMH, ICAM5, INSL6, DNAAF1, GNG13, LIPG, LONRF2, SIGLEC15, ENTHD1, RHOV, IL12B, RASL11A, PPFIA4, DGCR6, RNF208, EPHB1, LRRN3, TENM1, SPMIP8, CR2, LYNX1-SLURP2, KRT7, NXF3, SERF1A, IL1A, STEAP1, PEDS1-UBE2V1, VEGFD, CCL18, GNG12, DLX4, PRR15L, MS4A1, CXCR6, NCR2, CIDEC, ENPP3, P2RY14, MSR1, TDRD6, PCDHB5, FOXD1, RHEX, FAM9B, CYP3A7, ZNF221, COBL, CFAP58, NTN5, CAPN12, PIANP, RAP1GAP, TMC2, CYP1A1, SPOCD1, CKMT2, MMP23B, C6orf52, NOTCH3, FHOD3, NES, TRIM67, VCAN, THEMIS, VSNL1, SEMA3A, DACT1, ABCG4, GK3, THSD8, ASIC3, AHSP, ADAMTS13, SGK2, GYG2, LAMA3, CR1, GPC4, CD1A, NRN1, CCDC89, PCSK1, EMILIN1, RASD1, MEIG1, CORT, SOX30, TSPOAP1, C4BPB, CDR2L, CCR5, PRSS1, GLP1R, NHERF4, AKR7L, ZNF732, FOXE3, VWA5B2, IGFBP2, CTF1, H2BC8, C1orf115, CDH22, ENTPD1, TAS2R3

Column: mmc4.xlsx-Annotation-Supplemental_Table_3_GO-terms_for_upregulated_genes_in_NK_cells_venetoclax_vs_control_in_bulk_RNA-seq_related_to_Figure_3
Genes (86): CR1, MMP23B, PHKA1, IGSF22, C1orf115, TRIM9, BCAN, GPC4, CD1A, LRRTM2, NXF3, FHOD3, SLC35F4, ALPK3, FREY1, VEGFD, SGK2, PON1, NPAS2, SCN11A, DLX4, FOXE3, NUAK2, GYG2, RHEX, TRPC1, PLEKHB1, BFSP1, TJP1, RTN1, INSL6, LONRF2, NTN5, AOC3, ICAM5, SLC25A27, PKDCC, ATP1B2, MEIG1, CDH22, LARGE1, NYNRIN, CDR2L, CFAP53, PIANP, DNAAF1, SPOCD1, ADAMTS13, NHERF4, SERF1A, GNG13, AHSP, ASPA, RIMBP3B, FOXD1, NECTIN4, COBL, TMC2, AKR7L, SALL3, ZNF732, CIROP, WFIKKN1, ABCG4, RAB26, DGCR6, AMH, GNG12, ACSM1, PCDHB5, NT5E, EPHB1, CTF1, IGFBP2, ASIC3, CFAP58, CORT, NRN1, CAMK2B, TSPOAP1, NOTCH3, PPFIA4, GK3, VWA5B2, GALNT15, DACT1

Column: mmc5.xlsx-Supplemental_Table_4-Supplemental_Table_4_Marker_genes_of_the_five_single-cell_clusters_related_to_Figure_4
Genes (528): RPS2, XAF1, NFX1, ZNF430, TUBA4A, TYROBP, FASLG, ID2, KNOP1, RPL10A, G6PD, GBP1, CCL5, IFITM3, DUT, CALM2, CREM, PHB1, SLK, ACIN1, SQSTM1, ZNF292, TYMS, RILPL2, RPL29, RPL37A, ATP8B4, RANBP1, RPL26, ATP2A2, KLRD1, RPL3, MCTP2, DDX21, HSPH1, DOCK10, IL32, NMI, GSTO1, AHR, TKT, NFKBIZ, RSBN1L, MYO9B, TAF15, TRABD, H2AC18, NKG7, PDCD5, HNRNPH1, PA2G4, PPP1R18, LGALS1, UBALD2, LCK, MAP3K2, HSPA8, CKLF, TEX30, PTGDS, PTPRCAP, DDX10, TALDO1, IFIT3, SEC63, NQO1, DDX3Y, LUZP1, RPL24, ANP32A, PHACTR4, YBX1, NUCB2, RPL32, MYDGF, SLC2A3, CYBC1, N4BP2L2, TAF1D, DUS1L, S100A6, PRDM1, VMP1, ELK4, TIGIT, RPS8, CCND2, SAT1, RPL14, MT-CO2, PRRC2A, NEDD9, RABL6, RPL35, RPS10, RPL18A, RPL4, FABP5, GOLGA4, RUNX3, ESF1, DDIT4, MBNL1, TUG1, GOLGB1, RPS9, NOP16, MT-ND4, IFITM2, PRR5L, MRTO4, LAIR2, SYPL1, FOXN3, SYTL3, CSNK1D, UTRN, OTULIN, CTSC, APOL6, ANKRD12, PILRB, STAT1, CD63, RPS11, NFAT5, MT-ND5, ZNF207, LUC7L, CCAR1, FUS, PAICS, IER3, XCL2, CMTM6, ANKRD36, MT-CO1, GIMAP4, TAGLN2, RAN, LONP2, RPS14, ALOX5AP, TAX1BP3, GCLM, STAM, TAPBP, AGTRAP, CHD2, PPIF, PRDX1, RPL7A, GNLY, PRDX5, SUCO, CLDND1, PTGER2, YWHAH, SOCS1, KMT2C, SMC5, IVNS1ABP, PKM, CD3D, DCAF5, PRP4K, TRIM38, SEC61G, ETS1, SKIL, MGST3, PTPRC, ITGAL, PRF1, PPDPF, PLEKHO1, KDELR2, SEPTIN11, EP300, FYN, NPM1, FXYD5, HSP90AB1, PPP1R14B, VTI1A, SLFN12L, TNFSF12, WAC, XCL1, RPL13, FCER1G, HLA-E, GOLGA8A, NHP2, SPN, SMG1, ZNF506, SYNRG, PRR14, ABHD17A, ATXN2L, PLAAT4, S100A10, IGFBP7, GZMA, PRRC2C, DDB1, RPS4X, STMN1, KLRC1, CARD8, CSF2, TRIM44, MT-ND3, STXBP2, GLYR1, ITGB1, EIF6, MED13, TASOR2, ANXA5, MED13L, IL2RB, C12orf75, SPAG9, RPS26, DNAJC3, TRPM7, VIM, PTTG1, NOLC1, PTCD3, RPLP2, IL18RAP, MT-ND2, SLAMF7, RNF213, TUBA1B, SLA, PHACTR2, DHX30, RPL35A, TAF3, SMCHD1, MATK, CSNK1G3, MT-CYB, EIF3B, PPA1, TMEM243, VDAC1, SPEN, SLFN13, CHST2, SH3BGRL3, RGS16, TCP1, IFNG, XPO1, EXOC7, ARGLU1, RPL36A, ZNF800, EML4, ZNF791, CCDC88B, GMFG, TXNDC17, CWC25, RPS16, PRELID1, ACTB, KCTD9, SNRNP70, DDX6, SLC25A6, C6orf62, EMP3, PRPF38B, HMGA1, ARPC5L, NME1, RPS7, HES6, HDLBP, BOD1L1, RORA, VEGFB, MACF1, TNFRSF25, LDHB, FOS, DYNLL1, XRN1, SOS1, SETD2, PNISR, WNK1, WSB1, C1orf162, TPM3, BDP1, PPIB, HELLS, EHD1, CCR1, IL2RA, POLR3A, HECTD1, UBE3C, ARHGDIB, FAM120A, RPS5, TUBA1C, FCGR3A, NUP50, KIF20B, SUGP2, IARS1, EPSTI1, CD44, GPATCH8, RPL27, CLSPN, PGK1, SEPTIN9, DDX3X, CCT2, PGD, RPL39, RPL23, CFLAR, ACAP2, TMSB10, RPS24, PPIA, ZNF267, LBH, RPL36, NCR3, LY6E, TNFRSF4, SOCS2, CD8A, NOP56, SOD2, TXNRD1, ARL6IP4, IFITM1, HSPD1, FAM241A, ERBIN, CMSS1, CCL3, MT2A, PLP2, ISG15, POLR2J3, RNF125, RPS15A, RNH1, EIF1AY, CCT5, LYAR, RPL41, ZNF101, ERICH1, APOBEC3G, CACYBP, PLAAT3, TMIGD2, LDLR, NKTR, KLF6, HSPE1, TOX, GSTP1, ESD, YME1L1, BCL2, H1-3, EIF1AX, LARP1, CD99, SUPT20H, WARS1, UBE2S, ASH1L, MT-CO3, HOPX, BATF3, ZNF451, ZRANB2, CLEC2B, RPL8, BHLHE40, SRSF6, LIMS1, NIBAN1, TNF, RSF1, STIM2, TYMP, RAF1, RAB5IF, KDSR, ANXA1, ADGRG3, PDIA3, KMT2B, HLA-A, CD247, RPL7, YWHAE, SEC11C, RBM39, ANKRD11, CDK6, EIF4A1, PHLDA1, TNFRSF18, GPATCH4, SRRM2, TXN, S100A11, PARP8, ITGB7, RPL27A, HIPK2, TMEM123, SON, AP3B1, ITGB2, REL, PCSK7, MRPL52, RPL22L1, PTBP1, BIRC3, RPS18, FTL, RPS13, TXNIP, IGF2R, RB1CC1, RCBTB2, HLA-F, ENO1, FTH1, ANXA2, GLIPR2, GAPDH, YIPF4, PARP14, SNRPF, RNMT, AKNA, LYST, HCST, CD83, CPD, ATRX, DDX17, PRPF8, CCL4, OGT, CD2, CMC1, ZYX, ZC3H18, EIF3A, KLRB1, CCDC69, RPLP0, C1QBP, SH3BP5, TNFSF10, H2AX, RPL37, IER2, CCNL1, TMSB4X, ACTG1, MDM4, SYNE2, MIF, SLC25A5, EEF1B2, SLIRP, MDM2, MYC, CCZ1B, LENG8, GIMAP7, ANKRD36C, LDHA, IFI6, RPL23A, CDKN2D, ARHGAP26, S1PR5, LTB, RPS21, CCSER2, TIPARP, CTSW, MT-ATP6, PLSCR1, RPS23, RPS12, MT-ND1, WDR26, FBXO2, LPAR6, NPIPB5, ISG20, RPL31, UGGT1, MDFIC, DNAJA1, ARL6IP5, PNN, CIAO2B, RPL5, GSPT1, SMC1A, MCUB, ANKRD44

Column: mmc6.xlsx-Supplemental_Table_5-Supplemental_Table_5_DEGs_in_C3_subset_cells_venetoclax_vs_control_related_to_Figure_5
Genes (164): RPS3A, ADGRG3, COMMD6, LIMK2, RPL39, NR3C1, IFT25, NDUFB6, RPS7, RPL10, TMEM59, RORA, GZMH, CD63, COX7B, H2AC6, RPS14, COXFA4, UQCR10, RPS12, BTG1, MPC2, JUN, COX6A1, AOAH, PDIA3, RPL22, LAMTOR5, BIRC3, SYTL2, H3-3A, PHLDA1, SLFN13, COX7A2, ANKRD12, CALM1, ATP8B4, VAMP8, CD44, ARFGAP1, FES, GOLGA8A, TYMP, UQCRB, FOSB, CSKMT, S100A10, HAVCR2, PPIB, DHRS7, ATP5MK, PSMA4, RPL15, CEMIP2, TMEM258, PTGES3, MYO1G, GTF2A2, IL16, RIN3, SSR2, SEC11A, LSM3, SMDT1, COX7C, OST4, RNF157, PARK7, UBL5, MACF1, CCL5, ZFP36L1, SRGN, COX6C, TXN, ATP5MC2, ATP5PF, ASCC3, CHCHD2, TMA7, PSMB1, CTSW, PTPN7, TNFRSF1B, RNF19A, FCGR3A, KLF6, GNLY, TMSB4X, EIF1, RERE, ARPC3, MYDGF, DRAXIN, DIAPH2, TMEM50A, UQCRH, C1orf56, ATP6V0E1, RPL41, SNRPD1, TPT1, FTL, RHBDD3, FAU, PDE3B, ELOB, RIF1, MVD, MYO1F, MYL12B, BRK1, B2M, FURIN, PIK3CD, GOLGA8B, SERP1, KDELR2, DYNLL1, RPLP1, KSR1, SEC61B, DOCK10, PRDX1, SEC61G, MT-ND6, PRPF38B, SUB1, GSTP1, POMP, ANKRD28, KIAA0319L, SRP14, IFNG, TNFAIP8, PTK2B, GABARAPL2, GLRX5, P2RX5, SEC11C, TNFRSF18, STRAP, MAN2A2, PSME1, COPS9, SYTL3, HINT1, PPAN, CORO1A, PDE4A, PPP1R15A, BRD4, COX5B, KMT2B, DAD1, SSR4, NDUFAB1, PSMB2, ACAP1, RAB5IF, UXT, FCHSD2, ATP5F1E, RPS28

Column: mmc7.xlsx-Supplemental_Table_6-Supplemental_Table_6_List_of_signature_pathway_genes_used_in_this_study_related_to_Figures_5_6_S4_and_S5
Genes (200): ATP5PB, POR, ECI1, TIMM17A, NDUFB5, COX8A, ATP5PD, ETFB, RHOT1, OGDH, NDUFAB1, ATP5MG, COX10, NDUFV1, NDUFB7, COX4I1, TOMM22, FH, ATP5PO, ACAA1, SDHB, AIFM1, ATP5MC1, OAT, TIMM13, ACADSB, NDUFA2, VDAC3, BAX, SDHC, NDUFS8, SLC25A4, MRPL11, ECH1, IDH3A, LDHA, COX7B, MAOB, ABCB7, PDHX, HADHA, HTRA2, MGST3, SLC25A12, ATP6V1G1, MFN2, NDUFA5, PDHA1, DLD, UQCR11, HADHB, TIMM8B, OXA1L, COX11, SURF1, ALDH6A1, GPI, SLC25A6, NQO2, NDUFA7, NDUFA6, ATP5F1C, COX15, ATP5F1A, TOMM70, ATP6V1D, PDP1, CPT1A, ATP6V1F, GRPEL1, FXN, ATP6AP1, CASP7, COX6C, ACO2, MRPS12, SUCLG1, MRPL15, UQCRC2, PHYH, HSD17B10, LDHB, IDH2, CYB5R3, PDK4, MRPS15, NDUFS2, COX7A2, IMMT, DLST, SLC25A5, ACAA2, GOT2, COX6B1, MTX2, NDUFB4, UQCR10, AFG3L2, MDH1, NDUFC1, NDUFS6, IDH3G, MRPS30, NDUFB6, ATP5ME, COX7C, SUCLA2, DECR1, SLC25A11, HSPA9, CYCS, NDUFA8, OPA1, MTRR, VDAC1, NDUFS1, NDUFS4, ATP6V1E1, CYC1, NDUFV2, NDUFA9, ECHS1, ISCU, ETFA, TCIRG1, HCCS, ATP5MC2, MRPL34, PMPCA, ATP6V1C1, BCKDHA, ATP6V0C, ISCA1, NDUFC2, ALAS1, NDUFB8, CS, ACAT1, ATP6V1H, GLUD1, COX7A2L, GPX4, ETFDH, IDH3B, MRPS11, ACADM, SUPV3L1, NDUFB3, TIMM9, ATP5PF, MRPS22, NDUFB1, NDUFB2, NDUFS7, COX17, DLAT, ATP6V0B, COXFA4, ATP5MC3, NNT, ATP5F1B, MTRF1, SLC25A20, CYB5A, IDH1, SDHA, ATP5F1E, ATP5MF, TIMM50, RETSAT, POLR2F, RHOT2, NDUFA3, SDHD, TIMM10, MPC1, MRPL35, ACADVL, NDUFA1, COX5B, UQCRC1, SLC25A3, PHB2, UQCRFS1, ATP6V0E1, BDH2, VDAC2, FDX1, ATP5F1D, UQCRQ, COX6A1, LRPPRC, UQCRH, NDUFS3, MDH2, PRDX3, COX5A, ATP1B1, PDHB, UQCRB

Column: mmc7.xlsx-Supplemental_Table_6-Unnamed_1
Genes (88): NDUFS4, CDK1, COX6A2, MT-ND4L, NDUFV2, MT-CO1, AFG1L, CHCHD2, UQCRH, NDUFS2, MT-ND4, CCNB1, MT-ND3, NDUFA2, COX5B, NDUFA5, NDUFAF1, UQCRB, MT-CYB, NDUFB1, NDUFAB1, SDHAF2, COX7A1, COX6A1, NDUFV3, SDHA, NDUFB8, NDUFA3, NDUFB3, NDUFA12, UQCRFS1, UQCC3, NDUFA8, NDUFA9, NDUFB10, NDUFB2, NDUFA7, COX4I1, NDUFA10, NDUFS8, NDUFA6, SDHC, GHITM, NDUFS1, CYC1, COX8C, NDUFB7, MT-CO2, ISCU, DGUOK, PARK7, TAFAZZIN, NDUFS6, MT-ND5, NDUFS5, UQCRQ, COX7A2L, NDUFS7, NDUFS3, MT-ND2, COA6, MT-CO3, NDUFB9, NDUFB5, NDUFC2-KCTD14, COXFA4, COX5A, COX4I2, NDUFC1, NDUFV1, NDUFA1, PINK1, DNAJC15, DLD, UQCR10, SNCA, NDUFB6, NDUFB4, COX7C, SDHD, MT-ND1, UQCRHL, COQ9, COX15, NDUFC2, BID, CYCS, MT-ND6

Column: mmc7.xlsx-Supplemental_Table_6-Unnamed_2
Genes (109): NDUFB9, COX5B, NDUFA10, GHITM, AFG1L, MT-ND5, COX8C, NDUFA2, COX6A1, NDUFS8, SLC25A51, SDHA, MT-CO3, COX4I2, MT-ND1, PPARGC1A, MT-CYB, UQCRB, SOD2, NDUFA8, UQCC3, SDHD, SDHB, ETFA, CHCHD2, CDK1, NDUFAB1, NDUFB6, NDUFB2, COX5A, PARK7, NDUFV3, SCO2, NDUFS1, NDUFS6, NDUFA1, NDUFB3, MYBBP1A, SLC25A12, NDUFC2-KCTD14, NDUFA6, NDUFV1, IMMP2L, MT-ND2, GPD2, ETFRF1, SNCA, NDUFB8, NDUFB7, COXFA4, COX15, COA6, UQCRHL, CYCS, PLEC, ETFDH, COX4I1, TAFAZZIN, SLC25A22, GBA1, COQ9, NDUFV2, NDUFS2, NDUFAF1, AIFM2, NDUFS3, GPD1, SLC25A13, CYC1, NDUFB5, COX7A2L, DGUOK, MT-ND4, NDUFB10, SLC25A18, COX7C, NDUFB1, DNAJC15, UQCR10, ISCU, NDUFA7, NDUFC1, NDUFS4, NDUFS5, SDHAF2, MT-CO2, NDUFA5, MT-CO1, NDUFB4, UQCRFS1, POLG2, SDHC, NDUFS7, NDUFA12, COX6A2, MT-ND6, DLD, NDUFA9, NDUFC2, NDUFA3, UQCRH, UQCRQ, PINK1, CCNB1, MT-ND4L, MT-ND3, BID, ETFB, COX7A1

Column: mmc7.xlsx-Supplemental_Table_6-Unnamed_3
Genes (67): PSMD4, PSMB5, FBXW11, PSMB9, PSMA3, PRKCB, PSMD9, PSMB10, PSMD1, PSMC2, PSMB7, SEM1, PSME3, BCL10, PSMA7, PSMB1, PSMD5, NFKBIE, PSMD11, NFKB1, IKBKG, PSMD13, PSMD8, PSMC6, PSMD12, PSMB11, IKBKB, UBC, PSMB2, PSMA5, PSMF1, PSMB3, PSMA8, CHUK, BTRC, NFKBIB, PSMD6, PSMD3, NFKBIA, REL, PSMD7, SKP1, PSMA1, PSMD2, RELA, MALT1, RPS27A, PSME1, UBA52, PSME4, UBB, MAP3K7, PSMC4, PSMA4, PSME2, PSMA2, PSMB4, PSMD10, PSMB8, CUL1, PSMC5, PSMD14, CARD11, PSMB6, PSMC1, PSMC3, PSMA6

Column: mmc7.xlsx-Supplemental_Table_6-Unnamed_4
Genes (75): XCL1, ILDR2, KLHDC9, TOX2, EBF1, ABLIM1, LTB, KSR1, SCML1, RASGRP3, TRAF4, BEX3, DOK4, TNFRSF11A, SGK1, DLL1, EML4, NSUN6, LSR, RRAD, ELL2, CHKA, SYPL1, HLA-DMB, GPR183, RASSF2, IGK, STYK1, HOXA9, DAPP1, CHD2, TCF4, RGS10, COTL1, MS4A1, IPO7, ZNF740, GNAQ, CD44, CD55, SOCS5, ZNF627, PAX5, HGS, HABP4, NRIP1, TMEM14C, GZMK, BMP2, TMED8, RUBCNL, XCL2, MAFG, SEC14L1, HOXA7, JAM3, GAB1, ARID1B, HSPA13, TNFSF11, BASP1, CHPT1, TBC1D15, PPP1R9B, SCML2, RB1CC1, ESYT2, BAZ2B, ACSL6, BEX2, CXCR5, IL7R, WDFY2, TIMP2, CD83

Column: mmc7.xlsx-Supplemental_Table_6-Unnamed_5
Genes (31): GLRX, DOCK11, CDADC1, AKR1C3, RASSF4, ANXA4, NME8, B3GAT1, ITK, TMEM273, BPGM, MAF, S1PR5, ZNF540, DBI, TM9SF4, CX3CR1, CTSC, C1orf21, PALLD, JAZF1, CCL5, HIPK2, RHOBTB3, NAXD, ENPP4, SCARB2, CASP1, AGA, FAM53B, C2CD2L

Column: mmc7.xlsx-Supplemental_Table_6-Unnamed_6
Genes (16): CD40LG, TNFSF10, FASLG, GZMB, GZMK, PRF1, GZMH, TNF, GZMM, GZMA, UNC13D, CORO1A, RAB27A, VAMP7, AP1G1, LAMP1

Column: mmc8.xlsx-Supplemental_Table_7-Supplemental_Table_7_DEGs_in_total_NK_cells_venetoclax_vs_control_related_to_Figure_5
Genes (101): LCK, EZR, TNFRSF1B, SMAP2, GPR65, IFITM2, GNLY, CORO1A, FKBP11, CEBPB, TMEM258, SOD2, TNFAIP8, HIC1, IL32, GYG1, TMEM14B, HIF1A, FCGR3A, KLRB1, ID2, CD48, LIMK2, TYMP, CTSW, PIK3AP1, LPXN, JUN, XCL1, SH3BP5, TIGIT, S100P, AOAH, ACTB, PDE4D, DRAXIN, CDKN1A, FOS, FURIN, NCS1, RPS28, CD38, HCST, SLC16A3, GZMB, MYO1G, CCL3, FBXO2, CTSD, P2RX5, NBN, ARRB2, PKM, SLAMF7, FCER1G, LUZP1, RORA, RAB33A, HNRNPH1, KLF2, CCR1, GLRX, ZFP36L1, UBL5, GPR84, UBALD2, AGTRAP, GADD45B, ITGB2, PTMS, FYN, C1orf56, TNFRSF18, CHST2, HAVCR2, PRDX1, PHLDA1, LGALS1, PPP1R15A, MT-ND6, IFIT3, TOMM7, LIM2, CD74, ADGRG3, GZMA, CST7, GPSM3, NFKBIA, MT-ND3, TESC, SYTL2, VIM, TMA7, SERPINB1, CREM, IGFBP7, TNFRSF4, GZMH, CMC1, SAMSN1

Column: mmc9.xlsx-Figure_3-Figure_3B
Genes (13): NECTIN4, CAMK2B, GPC4, TJP1, ICAM5, FHOD3, ATP1B2, PCDHB5, DNAAF1, COBL, CDH22, EPHB1, LRRTM2
